Source: Rummagene, which extracts columns of genes from supplementary tables. Genes are given as human symbols even where the study used another organism, and not in the table's order.

Genes (13): FOXJ1, KRT1, KRT14, KRT17, KRT4, KRT5, KRT8, MUC1, MUC16, MUC5AC, MUC5B, RPLP0, SCGB1A1
Column: FBA2-5-89-s001.docx-0-Table_S2_TaqMan_probes_used_in_the_qPCR_analyses
Caption: DNA polymerase solution (Applied Biosystems, Foster City, CA, USA) and TaqMan probes (see Table **S2**)  Table S2  Click here for additional data file

Paper: PMC9983074
